Gene lists read by software from the paper's tables and supplementary files (Rummagene). Names were converted to human gene symbols, whatever the organism studied; row order is not kept.

Genes (1121): OLR1 CIMAP1B SOAT1 ADGRG5 SF3A3 ZFY H1-10 GPCPD1 SLC8A1 IRF2BPL IL18RAP PERM1 MED25 NLRC5 CBX4 ISL2 TMT1A RASSF1 HLA-DPA1 HSPA1A GRB10 PLEKHM1 HLA-A PTP4A3 INHBA HSBP1L1 SCARF1 NUP210 PI3 SLC36A4 ACTN1 GALNT6 ADGRE2 HIC1 MNT TNFRSF12A SDK1 TSHZ3 ABTB1 B4GALT5 CNTNAP3 MR1 CYBRD1 STX4 VCAN FAM110A ACTG1 TFG OSM HDAC4 PRSS33 AGPAT4 GLIS3 C4BPA CYSLTR2 MEI1 FOSB BCAS2 BTN3A1 JUND RGCC IL5RA HSPBAP1 DNAAF11 RGS2 LGALSL ZNF467 PGGHG TMEM273 EPN2 TSC22D2 RHBDF2 ARL5B MX1 CAPN15 TKTL1 NSMF SLAIN1 MMP9 RPL18 NBPF1 EPSTI1 KIF1B CAPN2 IFNGR1 LRRC37A2 BICRA EIF1AY SLC35A2 IPO7 CENPC LY6E FASTKD4 GPR141 ARHGEF17 FCGR3B NFXL1 PDE4A RNASE2 TNRC18 IL36R SPAG5 PPP1R35 RRP12 LLGL2 BIRC3 SPECC1 PLCB1 MTHFD2 CNR2 CLEC4E SLC37A3 PSMA6 ITGB3 ATXN1 WLS CD7 EXD3 RUFY3 CEBPE IQGAP2 SFMBT2 KCNH4 AHNAK CYB561 CXCL16 WARS1 CCNG2 F13A1 CHST13 KSR1 ENDOU CARD8 ARRDC3 NATD1 TMEM164 MROH6 CLEC4D HES4 UBE2D1 ERICH1 CD28 GK SAMD9L CDC42EP2 G0S2 SPACA6 PPP4R2 MYADM TOR1B GJB6 PEX6 NEIL3 GBP3 FAM3B TFAM SLCO4C1 MAP1LC3A NKX3-1 TUFT1 GJC2 PTP4A2 COQ2 RPA2 ANO6 PLEKHG2 PARP9 ICAM4 PPT1 LTF PDLIM2 MPEG1 TTYH3 FAM78A FCGR3A CDC34 VNN2 RNASET2 ICAM1 MS4A7 PADI2 ARHGEF11 ACER3 HLA-DRB5 CHI3L1 VNN1 LZTR1 CEP170 CST7 MCAT LTBP4 MEFV CD83 RPL7 MCOLN1 AMDHD2 SH3BP1 TGFBI BCL11B WHRN MIDN DOK2 MAFB LONP1 ZNF333 LGSN GPX1 PLSCR1 PDE2A ARG1 RNF213 AGAP2 ADGRE5 GIPR SLC67A1 TMEM176B MVP MYO1C GGT5 RAPGEF3 PHACTR1 DDX3Y NUP210L H3-3A ADARB2 ASPSCR1 CKLF LILRA5 C1GALT1 ELAPOR1 SLC2A9 ARL4C AGRN RAPGEF2 ZNF316 MEF2C RNPEP ITGB1 CD52 TBC1D9 NEBL TMEM91 RNF138 RPL39 CLEC12B PTOV1 FOCAD STX6 PPBP ARSB RHOB ECHDC1 CSTA MED16 HNRNPDL FOS ZMYM2 SIPA1 RBKS GALK1 RPS24 LIPN CYP27A1 GPR84 TEP1 FGF13 JUNB TACC3 APOL2 TNFRSF10D RETREG1 EGR3 UBALD2 ZNF668 CDC42EP3 GNG2 ESYT1 EML3 LOC102724594 RAB44 SGK1 ZCCHC3 ADORA2B IFIT3 GGT1 OASL MYO15B RPL11 OTUD1 SPDYA RPLP0 CCL5 ZNF207 NBPF10 F5 SKI IFI44L CLMB ATP11B LRWD1 ITPK1 CD58 CCL3L3 PLIN2 RPL4 KDM2B LILRB1 IER2 RAPGEF1 ABCA7 GAPT PYGM BMAL1 ARSA PEAK3 REXO1 SP140L LIMD1 TLR5 RPL32 ABCC5 HOXA5 ARRDC2 EGR1 CCDC186 ATP6V0C FOXK1 TMEM176A MKLN1 TLR4 CST3 EEF2 PID1 PRELID1 ZNF175 CCR1 IFNAR1 SIK1 LGALS12 SLFN12 GAS7 MS4A1 ACTB CA4 RPL13A ZMYND15 EMP1 RBMX ID2 BEND7 SLC36A1 SKAP2 ICAM5 ADGRE3 PLEC CYP2D6 RPL37 FBP1 ITGA1 CYP1B1 PGAP6 PACS2 LY6G5C BSG CYP26B1 CSGALNACT1 APOBEC3B REX1BD ABCA2 HSD17B4 P2RX4 ASPH TRIM37 CTDP1 TBC1D9B DEFA3 DNAH17 RPS4X MFSD12 TMIGD3 PDE4D FRAT1 CDH23 HIP1 KBTBD2 RPS29 EIF4A3 SELENON SEMA7A DYNLT4 RPL23A LOXL1 ATP1B3 EPN1 SLC38A2 EREG TRIB3 CCDC134 ANXA1 GFI1B CCL20 GOLGA7 CLEC12A FGD4 PRKAR1A ZNF100 RASA3 NBPF9 PROK2 PARP12 ARHGEF40 NOTCH1 ME2 CLCN7 C9orf72 IRF1 BLVRB RPLP2 PCSK5 PNP SAMSN1 PPP1R9B VILL RPL37A RICTOR NDRG1 OSBPL5 PLD4 MAP3K1 CPVL HECW2 AHR SESTD1 HSPA5 ALDH16A1 ARHGEF1 PHLDA1 FFAR3 STXBP3 GALC ANKLE2 TNIP1 YES1 CDK11B HS3ST3B1 EMB TMEM167B TLNRD1 AKAP19 SLC19A1 CXCL2 CD177 DOCK10 OLIG1 ZNF276 CEBPD C17orf107 CORO6 NFRKB HES1 TNFAIP6 BATF2 LMTK1 RNF168 LRIG1 ST7L ERI1 KCNH2 RPL38 PLXNB2 AGAP3 SECTM1 AIM2 CBFA2T3 BACE2 RNH1 UTY SLC2A14 PTP4A1 SRC ABCA1 LIMK1 DPP7 AFF2 GGA1 LPIN2 MME PLOD1 BTN3A2 GADD45G SULT1B1 MLKL ZFP36 TPCN1 AFF1 TMSB10 IFI6 LILRA6 ADA2 HBA1 ACSL3 RPL36 CLIC4 NBPF19 RBM44 STAT2 ZFTRAF1 NQO2 CMPK2 LEPROT TNNT3 PARP14 PTPN12 SLC29A1 RRP7A NFATC2 FLNB EVL TTC9 SLC31A1 FOLR3 ATP2C2 PAM MEPCE ST8SIA4 CAMK1D WDR81 CCN3 LIF COL1A1 SLC4A8 STK11 IFI30 SORT1 GBP5 PCNX1 CTSL CD6 FCGR1A KCNH3 TDRD9 CHD4 UBE2L6 PCBP3 CDC42SE2 CIITA EPB41L3 NR4A1 ITGAD PRR7 PLCL1 ZNG1E PGLYRP1 PICALM SIRAL2 CD274 TNFSF8 CAVIN2 LRP1 ERO1A HCAR2 KLF4 ABTB2 PNPLA8 HLA-DRA EPHB4 PRF1 LACTB ENO1 DGAT1 CD4 CD14 CLSTN1 ARHGAP27 CCDC144A SESN2 CPT1A MGRN1 PER1 CDC42BPG FKBP15 SLC11A2 CSNK1G2 RGS3 NR4A2 CYBC1 NACC2 SH3TC1 RPSA ERAP2 IL33R KIAA2013 ZNF304 ZBTB38 NCAPH2 HOMER1 HAS1 STN1 PARP10 UBALD1 FHL3 FHOD1 CLEC4C STX1B SRF MLLT11 IFI16 SPATA13 LOXHD1 RAB18 KLF16 ACSF3 REC8 NRIP3 YBX3 CACNG6 H1-2 C19orf38 OBSCN TRAPPC5 SPTBN5 HEPH SATB1 NOP53 RGPD1 FAM53B KLF2 PIEZO1 HELZ2 ZYX NOD2 S100A10 ATP8B2 JUN C3 ZYG11B ZNF254 DNAJB9 CD74 PTGS2 OAS3 CCDC126 DUSP5 TNK2 SH2D3A STAT1 SERPINB2 LMNA CNR1 SETD1B LAIR1 EDN1 GNA15 EXOSC6 PFKFB2 CHST7 SLC22A1 S100A8 SERPING1 GLA CHRNE LRRK2 MKNK2 ATP9A NOTCH2NLA ITGA4 IL1R1 EIF3B ANKDD1A QPCT TRIM22 ADAM28 RPS19 NPC2 LGALS9C MAT2A PLEKHG3 IL9R ZNF746 GPR183 MILR1 ISG20 SNX20 HLA-DQB1 FRAT2 ARL17A S100A11 HDAC7 LFNG FAU KCTD20 EPG5 PTGER2 EPHA4 CLSTN3 SLPI MTHFR CAMK1 GDPD5 IFIH1 IL7R LILRA2 LRRC37A3 FADS2 LSMEM1 ZNF493 AGPAT3 TUBB6 TRIM25 ZNF646 FRMD4B CAT ATP5F1A SGTA CD300E PML PRMT2IP ATP5ME DENND4B SDE2 AP1S2 TLE5 ULK1 ZCCHC2 ADARB1 IL1A BTBD19 INPP5K RAB27B ANXA2 RHOT2 FGGY IQSEC2 ITK UBL5 GGA2 RGS12 S100P EEF1D MIB2 P2RY10 PTPN6 NECAB2 NOP2 ZNF804A ATOH8 SPATA2L HLA-DQA1 FBXL18 PHF20 FAM174A S100A12 MIIP ZNF469 VPS13A TRAF3 TPST1 TMEM45B UBXN11 FLVCR1 FLCN AFDN UPP1 SERPINB9 TSPEAR SBNO2 CSGALNACT2 PPP1R15A KIFC3 ABCG1 PABPN1L MELTF CD93 IFITM3 HCAR3 COL18A1 ZBTB7A PPP1R16B DPYSL2 NBPF8 SLX9 BCAT1 CLIC1 FBN1 UNC13D DENND4A RPL5 SIRT1 NSMAF FHIP2A NR4A3 SLFN13 SSR3 PLCXD1 CMTM2 TANC2 APOL6 FADS1 TUBB1 BTN2A2 SSTR3 MAP7D2 HMG20B MCTP2 TMEM170B HLA-DMA H2BC18 SEMA3B CTBP1 F3 CD300LD JAK3 HBB PPP2R3B CREB5 PFKL FAM20C KCTD15 NF1 COA1 RELT GLIPR1 LHFPL2 ENTPD2 CACNB4 FCAR PRR5L ITPR1 WDR26 RESF1 EEF2K CENPU RAB8B RNF222 RGPD2 THBS1 ASB2 ALPL RIPK4 NIBAN2 AFAP1 PITPNM1 RPL21 NRARP RAB20 VPS53 DGLUCY CLC USP36 SPAG1 C11orf21 CHST12 RPS3 RPS25 IFIT1 POFUT3 ANKRD34B PPP2R3C TLCD2 VPS9D1 GBP1 MPZL3 CD81 STAB1 NAB2 RPS17 ALOX15 ETS2 HNRNPA2B1 KMT2B GNG11 TMEM259 SOCS3 KDM5D FGFR2 LAMTOR4 FAS INTS6 RCC2 NECTIN2 TC2N USB1 PILRB TSEN54 MGAT4B AZIN1 FRRS1 RPS18 IL18R1 THAP2 NFIL3 TAP1 NR1H2 HPSE CLN6 DXO NCSTN TSPOAP1 GPR137B FCN1 DGKQ KNDC1 CNTNAP3B RPS6KA2 DNASE2 LYZ RPS5 SLC7A5 SLC12A9 SBF2 THBD HERC5 PTGDR2 GRHPR OPLAH CFAP58 UGCG CTU2 GFOD1 NACA ACSM3 LILRB4 EEF1B2 MLLT6 TOR4A SIGLEC8 CFAP45 SLC9D1 ACCS CYBB MGAT3 CCL3 PITPNC1 BAIAP3 PABPC4 CFD RPL10A NEU1 RPL27 GUK1 TTF2 TTC7A H4C8 NDST1 DDX60 EEIG1 PIM1 SWAP70 LRFN1 CAMK4 HAVCR2 RFX2 ARHGDIA ATG2A PIM2 KYNU IRS2 TRAPPC2B LAMP1 KCNK7 CHURC1 SMPD3 HEXB PLXNA3 UBXN2B MAFF EXOC3 STIP1 CEBPB SPOCK2 NECAP1 LPIN1 AMN SPNS3 ABTB3 CD300C SERPINB8 PLK3 XAF1 ZNF548 PMP22 COMMD5 STAT5A NAPRT ERF ZC3H18 NLRP3 CACNA1E TMEM63C METTL21A PNRC2 MOSPD2 TIMP1 TENM1 LRPAP1 KIT KMT2D GBP4 ZSCAN18 NYX U2AF1 CD101 SLC16A3 ACAP3 MLLT1 ISG15 C1orf162 HBA2 RPS28 RSAD2 CABIN1 C3orf62 BCL6 EGR2 NDE1 ATAD3B RUNX3 PTGES AKTIP CD9 HSPA6 SDF4 IL3RA COL9A2 RPS8 RPL13 PANX2 MGAT1 MSN TMEM41B EHMT1 SIGLEC10 DSP TRIM9 ARHGAP45 MPC1 IFI44 PPP1R12C HLA-C KDM6B CCDC9 F2RL1 FCHO1 PXK ABHD17A MSI2 LAP3 ZC3H3 IKBIP NOXA1 NBPF26 TAP2 EIF4E3 MVD LSMEM2 INTS1 RARA PKD1 TMEM9B DDX54 TUBA1A ZMYM3 NRROS SP3 SRGAP3 SRXN1 ZNF83 SHKBP1 DUSP1 RGS1 EPM2AIP1 IL18BP NAMPT PF4 NAPA TMEM94 RETN ACOT11 IKZF2 CDA TMTC1 GPI FBRSL1 ALCAM RNF44 KDM4B GNL2 NLRC4 HYCC2 DCTN5 AGTPBP1 RAI1 ITPKC PLB1 CLEC18B CDADC1 PLP1 PSTPIP2 ARRDC4 MFN2 PRDM8 SLC2A6 TEDC1 ZNF185 HCFC1 TMEM71 ADAMTSL4 IRAK3 TMOD2 CISD1 ZNF200 RPLP1 MEF2A SYNE1 ATP6V0D1 DDX60L ITGB7 ARMH1 NBN PIM3 PPP1CB
Column: ppat.1012369.s014.xlsx-DonorDriver_genes-Complete_list_of_PC2_3_5_driver_genes_Union_of_the_top_1_of_genes_affecting_PC2_PC3_PC5_1477

Genes (1128): FKBP15 PTOV1 NEBL P2RY10 IKZF2 HSBP1L1 NDST1 ARSA YBX3 AMN PTGER2 TAP1 EXOSC6 NAB2 AFDN TMEM259 TRIM25 LAIR1 NACA SERPING1 FADS2 SLC22A1 PRR5L IL9R ANO6 ADGRE2 GGA1 RPS3 SRF MVP CNTNAP3B RPS4X HES1 CEBPD LY6E C9orf72 RPL11 ADA2 TLNRD1 HSD17B4 BMAL1 RPL37 F3 SLX9 PFKL GRHPR ATAD3B GBP1 EEF2K PLD4 CIITA FLNB PPP2R3C EML3 ANXA1 RASSF1 ME2 GDPD5 LPIN2 MCTP2 EVL MPZL3 ACTB CARD8 LGALS9C MGAT4B SESTD1 HLA-DPA1 LIMD1 CMPK2 PCNX1 THBS1 LOC102724594 LZTR1 EEIG1 TLCD2 ITGA4 CLEC4C CTU2 ZNF276 PLEKHG3 LPIN1 CLN6 SIRT1 IER2 MR1 F5 CLMB CLSTN3 SPECC1 SPTBN5 ID2 ERF ZFP36 ZNF469 C3orf62 MCOLN1 SDK1 DYNLT4 CAMK1 ZBTB38 TLE5 COL18A1 ICAM4 CLIC4 AGAP3 FBP1 RUNX3 PIEZO1 HERC5 EMP1 TNNT3 TSC22D2 ACSF3 PPP1R9B NECTIN2 SLC7A5 PHLDA1 PFKFB2 TTF2 S100A11 TNFSF8 SLC11A2 PABPC4 NLRP3 PGGHG RPS18 LRP1 SORT1 BCL11B PEAK3 LLGL2 H3-3A RPS24 KYNU NBPF8 MILR1 TANC2 RPS29 VNN1 TBC1D9B TMEM41B NAPA RAPGEF2 RNF138 CTSL TMT1A PTP4A3 CD83 SLC8A1 IL7R FRMD4B NAMPT KIFC3 RPL4 PPP2R3B ARRDC3 STAT1 KMT2D MELTF ALOX15 ITGB3 ENO1 SPATA13 NAPRT PARP9 DGLUCY ATP8B2 SFMBT2 MNT RUFY3 PLEC MEF2A CCDC9 AHR ZYG11B HLA-DRB5 SAMD9L FBXL18 GADD45G RPLP2 CD177 GAPT GJC2 CD101 SLC2A6 BACE2 SLFN12 RPL7 NOP53 GALNT6 IFIT1 CD4 H1-2 TMIGD3 ZNF254 PLCB1 UPP1 CLEC4E NSMF ADARB2 DPYSL2 CYP27A1 GIPR PSTPIP2 NATD1 FADS1 FGFR2 MKLN1 GUK1 THBD NYX HSPA6 ACCS NOP2 EIF3B EGR2 HPSE LAP3 HDAC4 TEDC1 RGS12 NFRKB MLLT11 NRARP KCTD15 FAM20C ZNF185 LYZ SKI SELENON OSBPL5 KDM5D ALDH16A1 CMTM2 MT-ND5 ANXA2 RGCC CHI3L1 KLF4 CFD HBA2 NECAP1 YES1 PTP4A1 BSG GALK1 PNP ISG20 ATXN1 STXBP3 RPSA BCAT1 UBXN11 RGS3 HSPA5 SBNO2 CCL3L1 OTUD1 C4BPA RBKS CACNG6 NEIL3 FLCN NKX3-1 FAM110A C3 HLA-DRA HECW2 TTYH3 ABHD17A CLEC18B PIM2 PHACTR1 ZBTB7A RPA2 GGA2 STAT5A CLEC12A SSTR3 CNTNAP3 PLP1 MAP7D2 IFI44 RPS6KA2 TFG FAM53B LRPAP1 HIP1 TSEN54 QPCT GGT5 SLC67A1 WDR26 PIM3 ABCA1 S100A10 NDRG1 RASA3 WDR81 NPC2 ACTG1 RETREG1 KDM4B ITPK1 RNF44 PLK3 SH2D3A FCGR3B F2RL1 SLC36A1 SLC2A9 SERPINB2 ZC3H3 ASPSCR1 MED25 OAS3 RPL38 SEMA7A SYNE1 ATP11B FRAT1 RGS2 GPX1 RPL23A RAB20 NECAB2 ATP5ME PSMA6 DNAH17 ARMH1 ZNF646 RNASE2 CLEC12B UBE2D1 TMEM170B MSN MEFV CDC34 CSNK1G2 ESYT1 GBP3 PGLYRP1 IFI30 ADAMTSL4 GBP5 TMEM176A ACSL3 ARHGAP45 DGAT1 CAPN15 ITGB1 PRKAR1A ZNF117 CD81 ZNG1E LMTK1 CREB5 CENPU CYP26B1 NRIP3 C19orf38 PDE4D ITK DCTN5 CD300C ALCAM UTY PLB1 AFAP1 MVD ICAM1 ZFTRAF1 ISG15 DUSP5 ACSM3 ABCA2 RPLP0 CCL3 SBF2 PACS2 KCNH2 FCGR1A FGGY ACOT11 CXCL16 C17orf107 CYSLTR2 NCAPH2 EGR1 LONP1 PROK2 CLSTN1 KLF16 SP140L CAMK4 HFE SLC4A8 PPP1R15A PPP4R2 TOR4A IFI16 RPL18 UNC13D IFIT3 PPP1CB CCL20 TMEM167B HCAR3 CDK11B CBFA2T3 LFNG CHD4 LACTB ARSB MIIP SH3BP1 RCC2 COL1A1 MIB2 BTN2A2 DEFA3 RAI1 H4C8 ERICH1 TKTL1 PLCXD1 CENPC F13A1 EIF4E3 LILRA5 LSMEM2 ITGAD UBE2L6 TRIM37 ASB2 IQSEC2 CCDC126 RPL13 PPP1R12C RPLP1 GPR183 EDN1 HNRNPA2B1 CBX4 GPR84 IL3RA INHBA DNAAF11 GK ANKRD34B PDE4A SECTM1 GLIPR1 ANKLE2 MKNK2 ARHGEF40 EHMT1 APOBEC3B FRRS1 NR1H2 MYO15B ARL4C FHIP2A NR4A2 AKAP19 RPL32 NBPF10 IFITM3 ATP5F1A DNASE2 DSP CD93 SESN2 EPG5 NOD2 TENM1 ZSCAN18 HLA-A CSGALNACT1 SDE2 ASPH H2BC18 LMNA CNR2 PARP10 RPS5 RBMX SLC38A2 FOS NFIL3 FAM3B CEBPB UBXN2B HAVCR2 AHNAK BTN3A2 DNAJB9 LOXL1 TAP2 SP3 UBL5 LILRA2 REXO1 STX1B ULK1 NBPF1 MS4A7 HCFC1 RHBDF2 RAB18 SLC36A4 HES4 MS4A1 CEBPE RAPGEF1 PRELID1 SATB1 CNR1 PCBP3 SLC31A1 P2RX4 LAMTOR4 NBPF26 PABPN1L IL5RA HNRNPDL FOSB EXD3 IL18BP TRIM9 CACNB4 ITPKC PITPNC1 FFAR3 ITPR1 RPS25 SPATA2L STIP1 LTBP4 CYBRD1 RPL5 RPL27 ZNF83 RPL39 MAFF CPVL PLSCR1 NOXA1 ATP2C2 ZYX LRRC37A2 VPS13A CCDC144A GPI ST7L SPDYA RETN CD300LD GNG11 ABCA7 NRROS SRC ZFY PDE2A MEI1 THAP2 PMP22 FGF13 SLC35A2 ERAP2 SLFN13 RGS1 RPL13A NSMAF ZMYND15 CFAP58 RPS8 AGPAT3 LGALSL TIMP1 ZCCHC2 IRF1 PDLIM2 ZCCHC3 BCAS2 HYCC2 COL9A2 RFX2 LRRK2 BATF2 SPAG5 PCSK5 MCAT SRXN1 TMEM94 CXCL2 GGT1 PTGES PLXNB2 ST8SIA4 PICALM HBB BICRA MT-ND3 NFXL1 JUN TMEM176B TMEM63C GBP4 HSPA1A PARP12 STAT2 NCSTN KLF2 CCR1 PLEKHM1 SETD1B CD274 OLIG1 PPBP HEXB TMEM273 TNFRSF12A TEP1 ADGRE5 NR4A1 NEU1 COA1 CTDP1 CCDC186 CST7 TLR5 CHST12 ARHGAP27 MT-CO1 PKD1 AMDHD2 GPCPD1 PER1 FBN1 LGSN SPAG1 VPS9D1 EREG GLIS3 CDC42EP3 IL33R LRRC37A3 CA4 FHOD1 SOCS3 CCL5 KCNH3 TMEM45B TFAM FGD4 PRMT2IP LAMP1 H1-10 IFNAR1 PERM1 CLC TRIM22 MEF2C CAT RAB27B CD58 MGAT3 CIMAP1B SLC9D1 HEPH LEPROT SRGAP3 S100A12 MTHFR INTS1 RGPD1 TC2N LIPN MED16 VNN2 ARHGEF17 OLR1 CTBP1 U2AF1 BTBD19 EPM2AIP1 PLEKHG2 STN1 NPEPL1 ACER3 SGK1 ZNF304 PID1 FAM78A WHRN DDX54 LSMEM1 GNA15 CHURC1 SEMA3B PANX2 RPS17 AGAP2 OPLAH HLA-C OBSCN CYP1B1 PHF20 RBM44 CHRNE INTS6 HAS1 ARHGDIA HMG20B ENDOU IPO7 MSI2 GFI1B ITGA1 PXK TBC1D9 TMEM71 LIF ZMYM3 SLC29A1 ISL2 EPSTI1 CCDC134 IRS2 ZNF207 APOL2 PTGDR2 PITPNM1 MX1 GNL2 EPN1 GALC TSPOAP1 IFNGR1 TNFAIP6 NOTCH1 GOLGA7 SPNS3 PEX6 KNDC1 B4GALT5 CCNG2 CYBC1 TMEM9B SIK1 CYBB NR4A3 ZNF668 CAMK1D MGAT1 CDC42EP2 LILRB4 ICAM5 FCHO1 RNF168 NLRC4 EEF2 KMT2B KDM6B PLXNA3 LHFPL2 BTN3A1 CACNA1E RARA NF1 BAIAP3 WARS1 PADI2 RELT PPP1R16B SF3A3 SLC16A3 CD28 EIF4A3 TRAPPC5 CDC42BPG EPHB4 COMMD5 RGPD2 TMSB10 FCN1 MT-CO3 MTHFD2 DUSP1 AIM2 SLAIN1 TUBB6 LOXHD1 PRSS33 HOMER1 TRAPPC2B SNX20 RAB8B LRFN1 MFN2 CYB561 PTGS2 DOK2 TMEM91 STAB1 PLIN2 SWAP70 PARP14 LRWD1 ARHGEF11 METTL21A BCL6 PLOD1 SMPD3 DOCK10 EEF1B2 RNPEP MME XAF1 IL1R1 LILRB1 AFF1 FRAT2 GRB10 UBALD2 AGTPBP1 SLC37A3 TSHZ3 KIT CDH23 JAK3 EEF1D IL36R PML RRP7A CD9 ARL17A AGPAT4 CABIN1 STX4 APOL6 CD74 ETS2 TNIP1 MPC1 JUNB PYGM IQGAP2 HIC1 KIAA2013 ARL5B SLCO4C1 KBTBD2 EMB GFOD1 EIF1AY CLCN7 TMTC1 KDM2B SOAT1 NUP210L CPT1A ABCC5 ATP1B3 PTPN12 MROH6 ZNF746 PAM KSR1 TTC9 VCAN CD7 SSR3 RPL36 CST3 OSM TNK2 ATOH8 DENND4A DDX60 COQ2 SH3TC1 TMEM164 AFF2 PI3 NQO2 ACAP3 TACC3 PIM1 SCO2 ADORA2B RPL37A KCNH4 TMOD2 EPHA4 MGRN1 SPOCK2 ANKDD1A KIF1B KCNK7 RSAD2 MT-ND2 TUFT1 STX6 TTC7A GPR141 CHST13 ADGRE3 C1orf162 GPR137B ENTPD2 TPCN1 CAPN2 TOR1B ATP6V0D1 GAS7 PNRC2 CEP170 ABTB2 CLEC4D RNASET2 LRIG1 PTP4A2 DDX60L PRDM8 PNPLA8 DXO MAP1LC3A SAMSN1 ACTN1 RNF213 ELAPOR1 SLPI HSPBAP1 CYP2D6 CD52 SPACA6 REX1BD ZNF493 PRR7 REC8 ABCG1 DDX3Y IFI44L NACC2 ATP9A S100A8 HLA-DQB1 MIDN HS3ST3B1 DENND4B IL18RAP BEND7 TSPEAR RAPGEF3 FAM174A FOXK1 BIRC3 IRF2BPL FLVCR1 IL18R1 ATP6V0C RHOT2 PPT1 RPS19 ZNF804A ZNF175 IKBIP ITGB7 CD14 ADGRG5 HDAC7 ZNF333 EPN2 MAP3K1 CLIC1 FCGR3A RIPK4 ECHDC1 CSTA CDC42SE2 SLC12A9 AP1S2 PF4 EPB41L3 LIMK1 GNG2 NFATC2 SGTA SERPINB9 SULT1B1 FOCAD ZNF316 PPP1R35 ZNF100 CAVIN2 TRIB3 CDADC1 EGR3 HOXA5 GLA ATG2A PTPN6 IL1A INPP5K VPS53 TGFBI SLC19A1 JUND LTF WLS CFAP45 MOSPD2 ADARB1 ADAM28 C1GALT1 FBRSL1 CORO6 ARRDC2 TPST1 ALPL DGKQ ZC3H18 RPL21 RNH1 ZMYM2 HLA-DQA1 POFUT3 RAB44 TNRC18 CD300E EXOC3 NUP210 MAT2A G0S2 NLRC5 ZNF467 ERO1A C11orf21 MLLT1 SERPINB8 SIGLEC8 CDA TNFRSF10D TDRD9 DPP7 ERI1 PLCL1 NDE1 ARRDC4 KCTD20 LILRA6 UBALD1 SIRAL2 HBA1 SIPA1 RPL10A TLR4 MYADM LY6G5C LGALS12 CSGALNACT2 ABTB3 FOLR3 SKAP2 IFI6 RHOB UGCG NBPF9 MYO1C TRAF3 ZNF200 RESF1 RICTOR CISD1 OASL CHST7 FHL3 MAFB RPS28 MPEG1 VILL S100P MLLT6 AGRN SIGLEC10 IRAK3 NIBAN2 HLA-DMA PGAP6 STK11 FAS TUBA1A NBPF19 GJB6 CD6 SDF4 MEPCE USP36 PRF1 NBN CKLF FAU FASTKD4 TUBB1 AKTIP PILRB MLKL HCAR2 BLVRB RRP12 HELZ2 ARG1 IFIH1 ARHGEF1 SCARF1 ZNF548 RNF222 ABTB1 MMP9 AZIN1 USB1 FCAR SLC2A14 MFSD12 SHKBP1
Column: ppat.1012369.s014.xlsx-DonorDriver_genes-Unnamed_1

Genes (46): CSRNP1 FTH1 PTGS2 OSM TRIB1 PLAUR SOCS3 OLR1 RALGDS IL1RN EGR3 EHD1 JUNB PLAU FOSB BCL2A1 PFKFB3 SLC7A5 B3GNT5 ETS2 SAT1 PPIF NFKBIA LAMB3 PHACTR1 CD44 PPP1R15A NFKBIZ CXCL1 PLK3 C17orf107 ZFP36 DUSP1 NFKB1 DUSP2 KDM6B G0S2 CXCL8 PLEK TXNIP ICAM1 TAGAP NR4A3 IL1B TNFAIP3 VEGFA
Column: ppat.1012369.s016.xlsx-Top_50_DE_PMN_genes-Ensembl_ID; ppat.1012369.s016.xlsx-Top_50_DE_PMN_genes-Gene

Genes (17): SOCS3 PLAUR IL1RN CXCL8 ADORA2A PLAU IFNG CCL4 IL1B CD177 CSF1 IL1A IL10 VEGFA CXCL1 HCAR2 CD44
Column: ppat.1012369.s017.xlsx-Gene_centric_neutrophil-Gene

Genes (83): C1QBP SH2D1A IL1A SERPINE1 CCL3 CCR4 IL1B CKLF CXCL8 RHOH CPB2 VEGFA MT-ND4L NR4A3 PON2 CXCL3 PLAUR NR4A2 PAWR DEFA1 PLAU CXCL2 CD44 TNFRSF10A PROS1 CRLF2 ETS2 CEBPA CMKLR1 HRAS MT-ND3 RALGDS ITGB3 BLNK XBP1 LGALS3 SERPINC1 TNFSF15 SPHK1 MLLT11 CDKN1A ADORA2A IL23A SIGLEC9 ACKR2 MT-ND1 F3 MS4A1 FADD CXCR3 CD69 CD83 MT-ND4 IFNG FTH1 CARD8 PTGS2 LAT CD1D STX4 IL6 LIF ICAM1 GDF15 CCL20 CCL4 SOCS3 LGMN IL10 PPBP CXCL1 ADTRP CSF1 ADCY10 INHBA NFKBIA SOCS1 CSF3 CCL2 GADD45G PNP CD177 NR4A1
Column: ppat.1012369.s017.xlsx-Gene_centric_immune_cells-Gene

Paper: PMC11257400
